Paper: PMC5909855
Gene lists read by software from the paper's tables and supplementary files (Rummagene). Names were converted to human gene symbols, whatever the organism studied; row order is not kept.

Column: gax038.nxml--Comparison
Caption: (TL vs TNL; TL vs PTL and PTL vs PTNL) are shown in Table **II**  Top 10 DEGsTL vs TNLIER3IL-6PTGS2ATF3PHLDA1DUSP5NFKBIAZC3H12ADDIT4MMP7ZC3HAV1COL6A3CIRBPNID1CYB561D1CLSTN1LHPPRAB22ACCDC106TL vs PTLFSTHES4KLF4SASH1HRKNEDD9ELMSAN1FOXC1CCNB1IP1FGAFGGFGBPLATMARCOLILRA3NR1H3KCNK4TNFRSF8WARSPTL vs PTNLCEMIPS100A8SOD2NAMPTS100A9AQP9FOSBTACSTD2MGAT3FAM53BCRYZC22orf29ZHX3VTCN1
Genes (52): AQP9, ATF3, CCDC106, CCNB1IP1, CEMIP, CIRBP, CLSTN1, COL6A3, CRYZ, CYB561D1, DDIT4, DUSP5, FAM53B, FGA, FGB, FGG, FOSB, FOXC1, FST, HES4, HRK, IER3, IL6, KCNK4, KLF4, LHPP, LILRA3, MARCO, MGAT3, MIDEAS, MMP7, NAMPT, NEDD9, NFKBIA, NID1, NR1H3, PHLDA1, PLAT, PTGS2, RAB22A, RTL10, S100A8, S100A9, SASH1, SOD2, TACSTD2, TNFRSF8, VTCN1, WARS1, ZC3H12A, ZC3HAV1, ZHX3

Column: gax038_supplementarytables.docx-0-Gene
Caption: Click here for additional data file
Genes (13): ACTB, CXCL8, FGA, FGB, FGG, IER3, IL6, LILRA3, MARCO, PLAT, PLAU, PTGS2, TNFAIP3

Column: gax038_supplementarytables.docx-1-Symbol
Caption: Click here for additional data file
Genes (298): ABL2, ACOT9, ACSL1, ACTR1A, AGA, AGAP3, AK1, AK2, AKAP12, AMT, ANGEL2, APPBP2, APTX, AQP9, ARK2C, ARRB1, ATF3, ATF5, ATG7, ATL3, ATP2A2, ATP6V0B, ATP6V1B2, B9D2, BAZ1A, BCL6, BEX2, BID, BIRC2, BRIX1, BTBD7, CAPN3, CBX6, CCDC106, CCDC146, CCDC59, CCNB1IP1, CCR7, CCT6A, CD300LF, CD81, CD99, CDC7, CDKN1B, CDKN2D, CEACAM1, CEMIP, CENPB, CES2, CHI3L1, CIRBP, CLK1, CLSTN1, CMSS1, CNTNAP1, COA5, COL22A1, COL6A3, CPD, CREB3L2, CRYZ, CS, CSF3R, CSGALNACT2, CSNK1G1, CSRNP1, CSTF3, CUTA, CXCL8, CYB561D1, DBNL, DCAF8, DCUN1D3, DDI2, DDIT4, DDX41, DENND1A, DEPP1, DHCR7, DHFR2, DISC1, DRAM1, DTX2, DUSP5, EIF4A3, ELOVL6, ELP5, ETS1, FAF2, FAM168B, FAM219B, FAM53B, FGA, FGB, FGG, FLCN, FOSB, FOSL1, FOSL2, FOXC1, FOXK1, FST, FUBP3, FYCO1, G6PD, GCA, GEM, GET1, GID8, GK, GNS, GPR84, GRAMD4, GRB2, GSTO1, H2BC18, H3C4, HARS1, HDDC2, HECTD3, HES4, HK3, HNRNPA2B1, HNRNPL, HRK, HSPA1A, HSPA1B, IER3, IFNGR1, IL13RA1, IL1RN, IL6, IL7R, IMP4, IRAK3, ITIH5, JDP2, JMJD6, KCNK4, KDM6B, KLF4, KLHDC2, KLHL28, LAMP2, LGALS8, LHPP, LILRA3, LILRA5, LILRA6, LRCH4, LSMEM1, MAFF, MAP3K8, MARCHF2, MARCO, MCEMP1, MGAT2, MGAT3, MIDEAS, MLLT6, MMP7, MOSPD2, MPC1, MSH3, MTCH1, MYL6, NADK, NAMPT, NDST2, NDUFS8, NEDD9, NEURL2, NFKBIA, NID1, NLGN4X, NMT2, NNMT, NOL12, NR1H3, NR4A3, NT5DC3, OSMR, OXLD1, PADI4, PAPSS2, PARP12, PARVA, PCNX1, PDPN, PELI1, PFKFB3, PGR, PGS1, PHF21A, PHLDA1, PI15, PI3, PIGQ, PIM1, PLAT, PLD1, PLK3, PNISR, PPP1R10, PPP1R3B, PSMC3, PTGS2, PTPA, PUS3, RAB13, RAB22A, RAD23B, RALGAPB, RAP1GDS1, RBBP7, RCN2, RNASEH1, RPS6, RTL10, RTN4R, S100A8, S100A9, SASH1, SBF1, SCAPER, SEMA3F, SERPINA1, SERPINB9, SH3TC1, SHB, SIAH2, SIGLEC14, SIK1, SIVA1, SLC11A1, SLC16A10, SLC20A1, SLC2A6, SLC39A14, SLC39A3, SLC5A3, SLC9D1, SMIM19, SNU13, SNX1, SOCS3, SOD2, SPIDR, SRP9, SRSF3, STAU1, STEAP3, STOM, SUN1, TACSTD2, TFRC, TGFBR3, THY1, TIMM21, TLN1, TLR4, TM2D3, TMEM176A, TMEM44, TMEM69, TNFAIP3, TNFRSF6B, TNFRSF8, TNFSF14, TP53BP1, TRIM13, TRIM25, TSPO, TTC38, TUBB3, TXN, TYMP, UBQLN1, UHMK1, UPF3A, USP36, VEZT, VMP1, VTCN1, VWA1, WARS1, WASF2, WDR33, WTAP, YBEY, YIF1A, YPEL5, ZC3H12A, ZC3HAV1, ZHX3, ZMAT3, ZNF207, ZZEF1
